Paper: PMC2697116
Source: Rummagene, which extracts columns of genes from supplementary tables. Genes are given as human symbols even where the study used another organism, and not in the table's order.

Column: v1.xml-Table_1-Case
Genes (5): ADAMTS15 MET MYH8 PIEZO2 TPM2
